Paper: PMC12023261
Source: Rummagene, which extracts columns of genes from supplementary tables. Genes are given as human symbols even where the study used another organism, and not in the table's order.

Column: fphar-16-1517221.nxml-TABLE_1-Gene
Genes (8): MMP13, ADAMTS5, TCEAL1, CTSK, GAPDH, MMP3, MMP9, ACP5
